Paper: PMC11411761
Gene lists read by software from the paper's tables and supplementary files (Rummagene). Names were converted to human gene symbols, whatever the organism studied; row order is not kept.

Column: 12885_2024_12830_MOESM1_ESM.xlsx-Sheet1-id; 12885_2024_12830_MOESM2_ESM.xlsx-Sheet1-ID
Genes (10): LAMB3, EDA2R, YAP1, CDC25C, PHLDA2, BAK1, SLC2A1, PIK3R1, CD24, SLC39A6

Column: 12885_2024_12830_MOESM3_ESM.xlsx-失巢凋亡gene-Anoikis_related_genes
Genes (473): SIK1, DAPK2, SERPINB1, PRDX1, ZNF32, SLC2A2, NDRG1, GLI2, CRYAB, PTK6, ITGA8, CCN6, BNIP3, SCRIB, PDK4, EEF2K, PTGS2, SNAI1, RBFOX2, RAF1, PPP2R1A, PLAT, SMARCE1, CRYBA1, TFDP1, COL4A2, BNIP3L, BRCA2, TGFB1, HRC, ANXA2, NOTCH1, PPP2R2D, CD24, CDK11A, NOX4, USP11, IKBKG, TNFRSF12A, EIF2AK3, MAPK8, CPEB2, BCL2L2, RHOB, HMOX1, MNX1, SEMA7A, IFI27, SKI, SLCO1B3, CEACAM6, LAMA3, TSG101, CD63, CEACAM3, SPINK1, MDM2, BAD, FOXA1, SOD2, ABHD2, LGALS3, ERBB2, RAD9A, SLC2A1, RHOQ, SNAI2, BCAR1, NFE2L2, ANKRD13C, SETD2, CDH3, TIAM1, PTHLH, SNCG, MTOR, CASP3, MAPK3, CSNK2A1, DNMT1, SKP2, ELANE, SFN, SFRP1, LGALS8, ARHGDIB, S100A7, DOCK1, TRIM31, CDH1, ITGB3, RAC3, CCDC178, CYCS, MAOA, PIK3CG, FASN, SATB1, PTK2B, CTNNA1, ELK1, C5AR1, CASP10, PIK3CB, SDCBP, SESN3, ID2, PTK2, EDIL3, ATF4, BRAF, CDK11B, CDCP1, ZBTB7A, BAX, CASP6, SPTA1, MMP2, ABL1, SIRT3, THBS1, BSG, CPT1A, MGAT5, ANGPTL2, CAV1, CASP8, CEACAM4, TNC, ANGPTL4, MYC, SESN1, SBSN, XIAP, LRP1, APOBEC3G, TNFSF10, HOXA10, HRAS, GSTP1, PTEN, TLR3, CCAR2, MMP13, TSC2, IL1RAP, MTA1, EHMT2, PRKCA, SP1, MAPK11, ITGB1, HSPA1A, LATS2, PPP1R13B, TPP2, HIF1A, CCN1, HTRA2, CTBP1, THY1, SIRT1, ACTG1, ITGAV, F3, SPIB, XAF1, LCK, TP63, NGF, LAMC2, MYO5A, BCL2L1, MEGF11, LPAR1, MYBBP1A, ACP1, ZNF304, PLK1, CEBPB, EPHB6, EZR, CTTN, BUB1, EZH2, CDC25C, ANXA5, MAVS, SPP1, BRCA1, CD36, RANBP9, LATS1, HMCN1, BCL2L15, RB1, E2F1, ONECUT1, COL13A1, TP53, DAPK1, CTNNB1, BMF, TCF7L2, TAGLN, TLN1, MAD2L1, S100A4, NOS2, TPM1, CENPF, CDKN1A, AKT3, MET, TNFRSF1A, PAK2, PIN1, FGF2, PRKCI, NTRK1, CCND1, ZEB2, NKX2-1, EPHA2, PIP5K1C, VTN, PYCARD, KLF12, YWHAZ, NOTCH3, ARHGDIA, CXCL14, CBL, ARHGEF7, TP73, LMO3, IGF1, EGFR, S100A11, SIRT6, SMAD4, RHOG, SRC, LDHA, LAMB3, OCLN, LTF, CASP9, CRIPTO, RHOA, CLDN1, OLFM3, FOXO3, PHLDA2, GLO1, PCNA, BRMS1, CD151, SERPINA1, TUBB3, CASP2, PDCD6IP, ITGA3, VEGFA, BAK1, CRABP2, HGF, RPS6KA3, ROR1, FN1, TIMP1, NRAS, CDC42, RIPK1, IQGAP1, BIRC5, AKT2, OGT, STK11, MAP3K1, IL6, CEACAM1, BAG4, GLUD1, AFAP1L1, STK38, FER, KRAS, CTNND1, ITGA4, CXCR4, PDPK1, QSOX1, HK2, GNE, ENDOG, PLAU, ZG16B, CDKN2A, AR, CXCL8, USP9X, ILK, EGF, AFP, PIK3R1, PTPN1, MCL1, BDNF, F10, PDGFRB, BCL2L11, SIRPA, TJP1, NTF3, CDKN1B, CXCL12, KL, PITPNC1, TLE5, CEACAM5, DYNLL2, ADCY10, PPARG, CALR, MAP2K2, ATF2, PIK3CA, SERPINE1, ITGA6, MUC1, FOXC2, NQO1, ELAVL1, GDF2, PXN, KIF18A, CCR7, PRKD1, PPP2CA, ITGA2, LGALS1, MMP9, MAP2K1, PRDX4, RBL2, IKZF3, PIK3R3, RACK1, SRSF3, DLG1, XRCC5, HSPB1, VPS37A, CCDC80, DAP3, PTRH2, IGF1R, KDM3A, SPHK1, CLIC4, ITGB4, MMP11, INHBB, BID, SERPINB5, BIN1, TRAF2, CSPG4, GKN1, NAT1, CLU, TLE1, RAC1, PIK3R2, STAT3, BMP6, JUP, PRKACA, ZEB1, CDH2, AKT1, PDCD4, BAG1, UBE2C, SHC1, MERTK, SLC39A6, ROCK1, YAP1, HSP90B1, BUB3, FASLG, PRDM1, GSK3B, ITGB5, PLG, CSK, PRP4K, ETV4, MAP3K7, IRX1, IRF6, SIK2, EEF1A1, UCHL1, EDAR, PAK4, CEMIP, ITGA5, GRHL2, PPP2R5A, CDK2, ADAMTSL1, HTRA1, PTPN11, RPS6KB1, TWIST1, ABHD4, SMAD7, MSLN, SLPI, CCN2, MTDH, KDR, RELA, PIK3C2B, BST2, EDA2R, MYH9, PBK, CD44, EFHD2, FAS, NTRK3, INSR, SRPX2, KRT14, ITPRIP, CDX2, TNFRSF10B, PLAUR, CHEK2, PRKCQ, PAK3, CFLAR, PAK1, FYN, PDGFB, HAVCR2, HTRA3, CDKN3, SESN2, RHOC, NTRK2, MUC4, MMP3, IL17A, BIRC3, ACTB, BCL2, HMGA1, FBLIM1, SH3GLB1, PARP1, CLDN18, FADD, CDK1, CEACAM8, LTB4R2, DOK2, PPP2R2A, MAPK1
